Paper: PMC9937649
Source: Rummagene, which extracts columns of genes from supplementary tables. Genes are given as human symbols even where the study used another organism, and not in the table's order.

Column: elife-83172-supp1.txt--g
Caption: Of the genes considered, a subset (285; **Supplementary file 1**)  List of 285 putatively “neutral” genes
Genes (252): AHSP AMY1C APOC3 APOL3 ARMS2 ASCL3 BGLAP BLOC1S3 BOD1L2 C17orf100 C1orf105 C1orf53 C20orf144 CALML4 CAPN8 CCL13 CCL26 CCL4 CCL4L2 CDRT15 CFAP90 CGB7 CLDN20 CORT CSAG1 CSTB CXCL2 CXCL8 CYYR1 DAPL1 DBI DEFA4 DEFA6 DEFB105A DEFB106A DEFB108B DEFB129 DEFB131A DEFB135 DEFB4A DHRS4L2 DLEU7 DUSP21 DYDC2 DYNLT5 FABP4 FAM187B FCGR2A FLG FOXR2 FUT2 GAB4 GARIN5A GCSAML GIMAP4 GJB4 GNG13 GSC2 GSDMB GUCA1C H2AC12 H2AC7 H2BC1 H2BC13 H2BC26 H2BW2 H3C13 H4C1 H4C2 H4C4 H4C5 H4C8 HBB HBM HEMK2 HES4 HLA-DPB1 HLA-DQB1 HTN1 HTR3D IAPP IFI27L1 IFI27L2 IFNE IGF2 KCNE5 KLK12 KNCN KRTAP1-1 KRTAP10-6 KRTAP4-7 KRTAP4-8 KRTAP5-1 KRTAP5-10 KRTAP6-2 LAIR2 LCE2A LCE2C LCE3B LCN10 LEUTX LTC4S LY6D MIF MOB3C MRPL54 MS4A12 MT1G MT1H MT1X MT4 NAA38 NDUFB3 NEBL NIPAL2 NPC2 NPIPB7 NUDT7 NXF2 OCM OR10C1 OR10G7 OR10H4 OR10J1 OR10R2 OR10V1 OR10X1 OR10Z1 OR13C8 OR14J1 OR1B1 OR1F1 OR1J1 OR2J1 OR2T27 OR2T29 OR2T5 OR4A5 OR4C11 OR4C16 OR4C46 OR4D10 OR4F15 OR4M2 OR4P4 OR4S2 OR4X2 OR51F1 OR51I1 OR51M1 OR51Q1 OR52K1 OR52M1 OR52N2 OR52N4 OR5AR1 OR5AU1 OR5B17 OR5H14 OR5H15 OR5K2 OR5K4 OR5L2 OR5M11 OR6C74 OR6P1 OR7C2 OR8B2 OR8G1 OR9K2 PDE6H PIGY PLA2G2C POTEM POU5F1B PRAMEF11 PRAMEF2 PRAMEF20 PRAMEF6 PRB2 PRB4 PSG1 PVRIG RNASE11 RNF186 RPEL1 RTL8B S100A16 S100A2 S100A4 S100Z SCGB1A1 SCGB1D1 SCGB2B2 SDR42E1 SELENOH SLC16A8 SLC22A10 SLC22A24 SLC6A18 SLX1B SMCO4 SMIM3 SMIM43 SMIM8 SOFU1 SPATA31A6 SPATA31A7 SPATA45 SPATS1 SPRR2D SPRR2E SSNA1 TAS2R3 TEX13B TEX26 TEX44 TIMCC TIMM8B TMEM216 TMEM236 TMEM252 TMEM80 TNFSF18 TP53AIP1 TREX2 TTLL2 UBD UBE2NL UCN2 UQCC6 VAMP5 WFDC10B ZG16B ZNF100 ZNF107 ZNF114 ZNF28 ZNF347 ZNF417 ZNF439 ZNF492 ZNF556 ZNF576 ZNF578 ZNF582 ZNF616 ZNF676 ZNF727 ZNF776 ZNF780B ZNF785
